Paper: PMC3181623
Gene lists read by software from the paper's tables and supplementary files (Rummagene). Names were converted to human gene symbols, whatever the organism studied; row order is not kept.

Column: DialoguesClinNeurosci-5-139.nxml--Cytokine
Caption: Expression of some selected cytokines and their receptors on neurons and glial cells. Th, T helper cell; C, cytokine; R, receptor; IFN, interferon; TNF-α, tumor necrosis factor alpha; IL, interleukin; AIDS, acquired immune deficiency syndrome; CNS, central nervous system; HPA, hypothalamus-pituitary-adrenal; BBB, blood-brain barrier; ACTH, adrenocorticotropic hormoneIFN-αIFN-γTNF-αIL-1IL-2IL-4IL-6IL-10
Genes (5): IL1B, IL2, IL6, IL10, IL4
